Paper: PMC8325154
Source: Rummagene, which extracts columns of genes from supplementary tables. Genes are given as human symbols even where the study used another organism, and not in the table's order.

Column: pnas.2014610118.sd02.xlsx-pathogenic_mtDNA_heteroplasmies-Unnamed_9
Genes (12): MT-ATP6, MT-ATP8, MT-CO1, MT-CO2, MT-CO3, MT-CYB, MT-ND1, MT-ND2, MT-ND4, MT-ND4L, MT-ND5, MT-ND6
